Paper: PMC12290057
Gene lists read by software from the paper's tables and supplementary files (Rummagene). Names were converted to human gene symbols, whatever the organism studied; row order is not kept.

Column: 41467_2025_61876_MOESM4_ESM.xlsx-Figure_S25-group
Genes (13): BBS9 C12orf57 C2 C3 C4A C5 C6 C7 C9 PLAC8 POLR3H SUPT20H TBL1XR1
